Source: Rummagene, which extracts columns of genes from supplementary tables. Genes are given as human symbols even where the study used another organism, and not in the table's order.

Genes (38): ADAMDEC1 APOE BMP5 CCL19 CCL21 CCL5 CD14 CHGA CHGB CITED2 CSF2RB CXCL12 CXCL13 F13A1 GPM6B GPNMB GREM2 HAPLN1 HLA-DPA1 IGF1 IL10RA JAM2 MS4A1 MSX1 NDN NKX2-3 OGN PLP1 PTN PYY SCG2 SETBP1 SLIT2 SST STMN2 TLR4 TNFRSF17 VCAM1
Column: pone.0267973.s003.docx-0-Gene_symbol
Caption: the genes (25 genes) showed a down-regulated expression for both training and validation datasets (**S1 Table**)  Comparison of GSE37364 in validation set and significant submodules in training set.(DOCX)  Click here for additional data file

Genes (21): ADAMDEC1 CCL19 CCL21 CHGA CITED2 CXCL12 CXCL13 F13A1 FHL1 GPM6B GPNMB GREM2 NDN OGN PLP1 PYY SETBP1 SLIT2 SST STMN2 VIP
Column: pone.0267973.s004.docx-0-Gene_symbol
Caption: the FN, all of the common genes showed a down-regulated expression in both datasets (**S2 Table**)  Comparison of GSE68468 in validation set and significant submodules in training set.(DOCX)  Click here for additional data file

Paper: PMC9053805
